Paper: PMC9113981
Gene lists read by software from the paper's tables and supplementary files (Rummagene). Names were converted to human gene symbols, whatever the organism studied; row order is not kept.

Column: zr-43-3-391.nxml--Gene
Caption: seven proteins were significantly up-regulated in the hindlimb fibula of BMPR-IB-/746G piglets (P<0.05,BMPR-IB-/746G/WT ratio>1) (**Table 1**)  PRM-verified DEPs in hindlimb fibula of BMPR-IB-/746G piglets compared with WT individualsSRSF7GJA1SPP1MMP13TFTFRCSPP2
Genes (7): GJA1 MMP13 SPP1 SPP2 SRSF7 TF TFRC
